Paper: PMC4268343
Gene lists read by software from the paper's tables and supplementary files (Rummagene). Names were converted to human gene symbols, whatever the organism studied; row order is not kept.

Column: v1.xml-Table_1-Gene_Symbol
Genes (12): SRSF1 SRSF10 SRSF11 SRSF12 SRSF2 SRSF3 SRSF4 SRSF5 SRSF6 SRSF7 SRSF8 SRSF9
